Paper: PMC4967433
Source: Rummagene, which extracts columns of genes from supplementary tables. Genes are given as human symbols even where the study used another organism, and not in the table's order.

Column: BMRI2016-9582430.nxml--Gene
Caption: with modified LDL altered the activity of forty genes encoding molecules with known functions (**Table 3**)  List of macrophage genes whose activity changes in the accumulation of intracellular cholesterolFCGBPS100A8ITLN1NCOR2TPPP3AKR1C1FAM65AHECTD2RD3TNFSF18NEURL3CD209STRIP2CCL4L2TJP2SPON2L1CAMARHGEF16NESF3GALNT5MT1ECOQ2TRIM54ANKRD63CCL24HIVEP3NETO2CCL4ACPPSTARD4RANBP10ROBO2CHL1RARASLC16A9HTR2ABCAR1OR6K3CYP7B1
Genes (40): ACP3, AKR1C1, ANKRD63, ARHGEF16, BCAR1, CCL24, CCL4, CCL4L2, CD209, CHL1, COQ2, CYP7B1, F3, FCGBP, GALNT5, HECTD2, HIVEP3, HTR2A, ITLN1, L1CAM, MT1E, NCOR2, NES, NETO2, NEURL3, OR6K3, RANBP10, RARA, RD3, RIPOR1, ROBO2, S100A8, SLC16A9, SPON2, STARD4, STRIP2, TJP2, TNFSF18, TPPP3, TRIM54
